Paper: PMC3128183
Gene lists read by software from the paper's tables and supplementary files (Rummagene). Names were converted to human gene symbols, whatever the organism studied; row order is not kept.

Column: v1.xml-Table_3-Locus
Genes (6): ACTN4, CD44, KPNA1, PTN, SYK, UBE2L3

Column: v1.xml-Table_4-Locus
Genes (9): ACTN4, CD44, DNAJA1, IRF8, KPNA1, PTN, RABGAP1L, RPS6KA1, SYK
